Source: Rummagene, which extracts columns of genes from supplementary tables. Genes are given as human symbols even where the study used another organism, and not in the table's order.

Genes (389): LASP1NB, SPAG4, SLC9A6, PRKCG, L1CAM, TMEM179, RSPO4, RS1, MRTFA, SEZ6L2, ADAM12, HOMER3, INTS5, N4BP1, STK24, TBC1D24, PDHA1, DKK1, MAGED2, DEGS2, ZWILCH, KLF16, TMEM74B, KICS2, FARSA, PLPPR2, USP27X, NUDT4, COG5, RAI1, PTPRT, TM6SF2, SAMD10, KCNA5, REPS2, SEH1L, MPHOSPH8, OSGIN2, NMRK1, LZTS3, MAP2K5, NLGN2, NELL1, CDH22, RASGRF1, KIF12, CALB1, PPP6R1, WFDC2, PPP1R9A, LENG9, FGF22, NBEA, WDR5, R3HDM4, PKNOX1, ARMCX2, ZNF213, TESK1, CAMK1D, KIF23, DAB2IP, DENR, ZDHHC21, PPP1R12C, HCN4, CKMT1A, CDS2, CCDC106, UTP23, PLBD2, FRAT2, SLC25A16, ATP2A3, STXBP1, DDX55, MOCOS, FANCM, STARD5, SYNDIG1, ARID3C, CYP46A1, HIF1AN, PRKCB, ELAC2, MAFG, TBKBP1, DDX25, LIAT1, TUBB4A, INVS, PAK1, NALF1, ZNF134, TAB3, ALOX15, L3MBTL1, PHF20, ENTREP2, SS18L1, NRXN2, PTGES2, WFDC1, REX1BD, ZFP37, PKP2, ACTR6, MMP15, TPD52, CTU2, ZNF544, EGR2, CACNA1G, TAOK3, INSL3, ARF3, NTN4, LRRN4CL, FLT3, NEURL1, FGD1, PDCD7, FADS6, BAG5, ZNF473, WIF1, VPS18, RNF6, RAD51D, ZNF285, GUCY1A2, TRIM69, CDC25B, CCIN, SOX1, MACROD2, CACUL1, GGH, UBE3B, SPATS2, CHMP7, CHRNA4, UNC45A, SGSH, SHC2, BCL11B, TAF4B, WSCD2, CORO7, PRICKLE1, MAST3, ARK2C, NIPA2, KCNAB3, MBNL2, SUDS3, TFE3, CHRM5, CHST15, ZNF575, FAAP24, MCU, HAS1, ELAVL3, EEF2K, TRIM9, ARHGDIA, NSDHL, NF2, RBP5, RNF152, SLC39A9, OPCML, LRRC57, ELK1, C15orf61, COL2A1, CYP26A1, PTGR3, KCNJ11, PLEKHD1, CES5A, SLC35E4, GDPD1, PDE1B, EPB41L1, PTMS, IPO7, EIF2AK4, NETO1, NDUFAF6, XKR7, ANGPTL6, TOP6BL, MTDH, FRMPD4, MINK1, B4GALT6, ARHGAP36, CDT1, SOHLH1, SIRPA, RPS6KA4, ARK2N, SF3B2, KCNQ2, ACP2, VAPB, LY6K, AREL1, PENK, ZNF592, RUSF1, LHX2, PDXDC1, GSPT1, ASIC1, TUBB3, SLC35G6, ZC4H2, IRGQ, SLC35E1, SPIN3, ZNF267, ZNHIT2, ASB8, RNF26, SETX, ZNF814, VCP, MRM3, TMUB2, PDXP, MFHAS1, ATP2A2, ARVCF, CD276, KNDC1, ZNF28, SAMM50, ADAMTS10, KCNJ12, KLHL26, SLN, ANKRD34C, CWF19L1, IPO5, TOLLIP, RASSF7, FMNL1, CUX2, ZDHHC5, KIAA0513, SIX4, RRN3, CRK, PKMYT1, COL13A1, FKRP, CIC, ARC, ZW10, GRK2, PCDH20, RNPS1, TMEM266, PRMT1, CAMKK2, SPINT2, MASTL, SPRYD4, ADSL, CACNA1C, GALT, SLC43A2, GPR12, KCNH4, TP53BP1, ADAM21, ATP1A3, SHISAL1, MAPK6, CMAS, AMER1, PPM1H, GPR176, APMAP, NPM2, ZNF219, HSD11B2, PRSS3, HLCS, PLPP7, CACNG4, NAALAD2, CBARP, CBX6, PLCB4, CELF4, POLRMT, VAMP1, JPH1, CRYM, SEZ6, MISP, NPHS1, RAD23A, MTHFD1, B3GALT5, TRMT61A, CLDN6, CUL1, TTI1, ZMYND11, CHP2, SRPRA, LARP4B, HYLS1, LZTS1, PIP4P1, SPPL3, NKRF, CTSD, ERCC6, ABCB9, ST3GAL1, CHMP1B, GTPBP3, ITGA3, KCNG1, SLC68A1, BBIP1, TCP11L1, HDHD2, DPY19L2, SUSD1, ANKEF1, UBQLN2, AQP11, PRNP, KLLN, DLGAP2, MPPED1, FKBP4, ATG9B, FTSJ1, CACNA1H, BHLHE22, ZNF821, RBFOX3, CACNB3, FRRS1L, UBE2R2, NCR3LG1, MANSC1, HK1, ATP6V0A1, GNG3, H4C16, ITFG2, GALR1, NGB, KCNJ4, SLC37A4, DUOX2, STRN4, ADNP, NRIP3, HTR7, RERG, TSPOAP1, ARNT2, BRI3BP, ZNF786, PARG, ANKS1B, SCAMP5, ZSCAN18, MAPK8IP3, ZNF628, CYSRT1, RAB35, NSMF, EXOSC1, JSRP1, MEIS3, MRPS16, MPND, GPC3
Column: elife-70779-fig8-data2.xlsx-Raw_enrichment_results-Unnamed_124
Caption: of the adjusted p-value of each term. See also Figure 8—source data 1 and **Figure 8—source data 2**  Enrichment results of the genes in the consensus module (colored ‘turquoise’)

Genes (397): RTL6, SART3, XRCC1, ABCC1, PTGR3, DEAF1, MADCAM1, CDT1, GNS, KLF5, FAM241B, DPY19L2, POMT1, MRPS16, PDK2, ELK3, PANK2, GATC, PAFAH1B3, ALOX12B, SUDS3, ZNF425, KCNB1, AP2A1, SCAI, RNF43, RNF34, UBQLN2, BPNT2, PTDSS1, PNMA3, PGBD4, GOLGA8H, IFIT1, DCLK1, NUP50, MINAR1, ACTR1A, MAGED4B, TRMT6, TOM1L2, SYT12, AZU1, SKOR1, IRS2, RAB22A, FKBP4, PIANP, PTPRO, H2AJ, MMS19, TBC1D25, ALPK3, KCTD2, GBA2, RHNO1, SLC8A3, ASPG, CA10, WARS1, AR, PARPBP, CAMSAP3, GNG7, MAP1A, ATP6V0A1, DBNDD1, UBE2D1, ABCA3, STMN3, CPT1C, USP2, F7, THRSP, AFG3L2, BRSK2, HIF1AN, KISS1R, BORCS5, KIF3B, UNC13B, CDK8, RHOT1, COASY, ZSCAN18, TMEFF1, U2AF1, NLE1, CPNE7, BHLHE22, CDK5, CD27, GRIK5, TSC1, EML1, ZNF544, TM9SF2, CSTF3, HECTD4, IDH3A, LCTL, CFAP20, CAMSAP1, FOXRED1, CALB1, CTIF, LYPD5, ZFAT, EPB41L4B, KCTD1, SUGP2, PFKM, SULT4A1, ZNF653, SS18L1, RAB3A, IMPA1, WDR88, SPRING1, KCNH3, DYRK1A, DNAAF9, LAPTM4B, CACNG3, RILP, GLS2, SMARCD1, RAD21, GIT2, FREM1, SH3KBP1, ZNF582, SHF, ARSG, CD276, USP12, CHRNA7, C1GALT1C1, KICS2, PRKCB, ACOT8, KCTD13, GNG2, UBAP2, ANKRD13D, SLK, FKRP, CRTC1, EIF3A, OAT, BICDL2, RASGRP2, SENP3, FAAH2, VPS26B, TUBGCP5, CCNA1, INSYN2A, ZSCAN5B, SLC26A11, METTL2A, PALM, RNF215, KPTN, CBX7, PACS1, C17orf107, ENTPD4, TMEM74B, GFRA2, UBE2R2, PCSK2, KCNJ11, KIF11, SHISA9, CCDC3, ZNF180, UBE2G1, ARHGAP35, PDHA1, WDR37, CARMIL2, BSPRY, SLC25A17, GALC, LRRC20, LHX6, DDN, MAP2K1, ZC4H2, C12orf43, MAP1S, IER2, GEMIN4, PRSS55, CHAC1, PHLDA2, DNAJA3, PITPNM2, BRSK1, ZNF559-ZNF177, POLR2A, SLC32A1, ANO5, RAI2, CBX8, CACNG8, NOP56, PRC1, PDZD7, PSMD7, CATSPERG, ITFG2, RNMT, XKR7, MED6, SLC35F2, CEMIP, TMEM117, CYP7B1, ZFP64, SYT4, KIF21A, BLTP3B, RBFA, TPSB2, GARIN5A, PNPLA7, GDAP1, ZNF682, MRPL42, CYP46A1, GALT, SNPH, SLC43A2, CDON, DNM1, PSPC1, CADM1, AACS, OSTF1, BUB1B, RCCD1, MCF2, OSBP2, ST8SIA5, CRHR1, PPP1R1A, HS3ST3B1, PHF20, AMFR, KCNN1, PDPK1, PLPPR3, CCDC120, FTSJ1, ZNF174, FKBP11, RBP4, RUNDC3A, PSCA, TMED3, EEF2K, COX10, KCNMB4, ANAPC7, ACYP1, FHOD3, DIP2C, MARCHF9, INSYN1, TFF3, CCDC177, MDGA2, TTC9C, CDR2, IPO7, NOS2, ATOH7, TASP1, PHF24, TMEM266, LRRC49, KCNT1, ZNF468, ZNF786, CTR9, ANKEF1, TUBGCP2, WASHC2A, INIP, ZNF154, ZNF74, GAREM1, FGF22, HYOU1, GPR162, HAUS2, TP53TG3D, HDHD2, EEF1A2, PPP6R1, BCL2L10, OR1F1, HPRT1, ZNF574, DDX25, GLG1, SLC66A2, NRXN2, ABCC8, ENTPD6, ZNF267, CBLN1, UBXN6, CAMTA2, PNMA6A, NOTUM, CLSTN3, BAG5, ZNF324B, CBX6, TUBB4B, DUOX2, CCDC184, SLC7A1, EPB41L1, MADD, THEM6, CHORDC1, CAPN1, DDX21, BCAT1, LBHD1, RRP12, ICAM5, MRTFA, COL5A1, FGF17, GCAT, CPEB1, ZNF219, GPRASP1, TCEA2, KBTBD11, SRRM4, PRPS2, CALR, ARK2C, DYNC1I1, BTBD2, ABCB9, PPP1R12C, RAP2A, ZXDB, LANCL3, LRRN4, GLCE, NECAB1, EFNA2, GDI1, PPP3CB, MED26, GPR22, ZNF845, CEP170B, SRSF6, MAGED2, KIRREL2, MEAK7, FAHD1, ZBTB25, CRK, MAFG, SHOC2, RAB18, BSCL2, ZFP91, TNFRSF11A, GDAP1L1, SUPT16H, ELMOD1, EXOSC1, CCDC62, AQP11, SH2D3C, GNE, PLXDC1, OGDHL, GSE1, DLGAP4, CDC50B, NFE2L1, TRIM69, STK26, COL27A1, CSRNP2
Column: elife-70779-fig8-data2.xlsx-Raw_enrichment_results-Unnamed_125
Caption: of the adjusted p-value of each term. See also Figure 8—source data 1 and **Figure 8—source data 2**  Enrichment results of the genes in the consensus module (colored ‘turquoise’)

Genes (394): HTR7, CIT, OR2C1, MISP, DLX5, NACC1, SSTR2, EXOSC1, SIRPB1, POU6F1, SLC35F2, SBNO1, CIPC, KPTN, POLR2E, C2CD2L, ZC2HC1A, MINAR1, EPN1, METTL1, PNPLA5, GPC3, RNFT2, SCARB1, RTN4RL1, CERK, TMEM179, DNAAF2, VAPB, HCN2, GNG3, SLC35G1, DISP2, SLC25A16, FANCF, AFG2B, DLGAP4, FITM2, KCNG2, DIRAS1, OLFM1, AP2A1, BMP4, IGF1, TMEM132B, ZNF526, CDIP1, FAM110B, WDR25, RAC3, ADRA2A, RTF1, PDE4C, ZNF814, SYNGR1, LRRC4B, SEC23B, NELL2, SLC12A6, SLC9A6, DOC2A, ATRN, PRKCG, SLC10A5, ABCB9, ALG8, DNAJB5, ZSWIM3, LDOC1, KDM2B, MYOM2, ADNP2, WDR13, CYP1A1, EBP, RNF24, ARF3, CCDC86, GALR3, THAP10, CEP76, BRSK1, TTC19, HOMER3, MACROD2, B4GALT5, MPP7, ARNT2, ZNRF1, AP2B1, ADAT1, OPTN, NRIP2, SPOCK2, NRSN2, COL13A1, CABP1, AP3D1, OCEL1, PHF24, PIP4P2, MTHFD1, KNSTRN, ARK2N, NTRK3, KHDRBS3, CREBL2, HSPA5, VAMP1, TP53TG3D, PPTC7, ZGLP1, TOX2, UBE2I, CENPV, C16orf95, GOLGA2, CALY, MBOAT7, TMEM250, ARHGEF9, TM7SF3, ZXDB, ZNF69, RUSC2, BCAP29, LMO7, IRGQ, AP3B2, PSMD11, CELF1, PTPRO, MMS19, TTC39B, XPOT, POLR3F, PTPRE, SPATA2L, PFKP, SEMA4G, XPO7, GPRASP2, MOB2, INSYN1, DCUN1D2, PTPRT, PTMS, NOTUM, PPP1CA, SLC8A3, TP53BP1, PRPF40B, KCTD14, CDON, SPPL2C, HS3ST2, ZWILCH, LY6K, PLCB1, P3H3, USP51, RAB2B, C15orf61, UBAP1, CCNF, TTC9, TIRAP, CARS1, CYP7B1, PARG, ZMYND19, GSTO2, ENDOV, NPIPA7, PALM, ZNF66, ITFG2, ZNF562, TOMM40, R3HDM4, SLC25A17, ZNF398, MEIS2, DMTN, CACNA1G, NECAB1, SCN8A, NSMF, SLC43A2, RILP, MTRFR, AKAP5, SNPH, USP10, CAMTA2, CDK17, ATP6V1G1, CDH2, WASF3, EPS8L2, LRFN3, MYBBP1A, GRK2, PDZD4, ZFP3, ACTR5, PEAK1, MAP4K2, ZNF541, PPP1R13B, TTC9C, MRTFB, SEMA6B, PRR19, PYGB, TRHDE, PCCA, TEX29, ARMC6, HS3ST4, UBL3, SENP3, KLHL22, RBFA, PTGIS, ESYT1, LIPG, AHNAK2, KANSL2, AGAP3, POLR1E, SLC37A1, EIF4G2, SOHLH2, NUDT21, ANKRD2, CORO2B, PTPN3, GRIK4, CLEC4G, LARP4B, C11orf87, IPO5, SFXN3, MCMDC2, RETREG3, ERICH5, DOK5, UBL4A, GLOD4, NKX1-2, RAPGEF1, ZNF618, MTMR9, ST8SIA5, FAM156A, ATP2B3, KLC2, NTN4, ANKEF1, RBM23, CTR9, PRKACA, KIFBP, MTMR4, ZG16B, KIF23, SLC25A15, ARHGAP35, SFXN2, TMEM97, HRH3, CHRM1, MYO5A, DYM, GATD3, STMN3, UBE2Z, CAMSAP1, NALF2, APC2, SPATA7, GRK5, RPUSD4, TLK2, TUBG2, RASL11A, HDHD2, HES7, CACNG3, ST13, DNMT3B, EIF4ENIF1, LYNX1, THYN1, ZNF425, PPIP5K1, PLEKHA5, FXR2, RBBP7, PTPRA, ZNF845, MED6, THRSP, SLC2A13, ZSCAN5A, DYNLT3, ACOT9, INPP5J, KCNC1, ZFP37, TOX3, KCNC3, CHRNA7, PRC1, FAM171A2, OR1F1, ZNF441, WDR45, DNAJA4, UBAP2, TMEM8B, NEFM, CDKL5, RASGRP2, ZNF574, GPI, PJA1, CBFA2T3, PLPPR1, TLNRD1, ZNF519, VPS35, EXOC6, CBX7, DEGS2, AARD, PANX1, SKA3, DRG1, ZNF597, SHF, SV2B, ADAM21, ZNF213, RFK, MAST3, KCNN1, ZNF223, RBM18, CACNB1, CORO1C, TSPYL5, SPRED3, PARD6A, ZPR1, GNS, TMX3, ACTR6, GINS3, TSPAN9, CAMK2G, CDR2, ARMC7, ZFP28, ZNF544, PHYHIPL, ADAMTS13, DOC2B, CD163L1, CELF4, RNF34, SYNGR3, ATP2A2, PTGES3, PIP5KL1, LOC102724594, TUBA1B, ASXL3, GID4, NDN, DTX1, HLF, NUP50, LOC102724200, TBC1D30, GRIA3, SCYL1, SH3KBP1, ASB8, NOMO3, ASAH2, FBXO3, SGSH
Column: elife-70779-fig8-data2.xlsx-Raw_enrichment_results-Unnamed_126
Caption: of the adjusted p-value of each term. See also Figure 8—source data 1 and **Figure 8—source data 2**  Enrichment results of the genes in the consensus module (colored ‘turquoise’)

Genes (388): HK1, REPS2, BEX1, MGAT3, ZNF667, RAB26, SOHLH1, BBC3, FASTKD5, NALCN, DCC, FIGNL2, TMEM223, FGF9, SEC16A, MAGEC3, RTN3, PDCD2L, PLK5, KAZALD1, SAMD10, ZNF398, FGF14, TMEM268, PIN1, DDX21, RHOF, TBC1D25, NECAB3, UBE3B, NCAM2, SLC30A4, SLC39A6, HPRT1, ARHGAP20, ZNF69, ABCF2, CYB561, TUBG1, ZNF174, GCNT1, AMDHD1, MYADM, PARP11, CYP26A1, CMTM4, VPS33B, USP31, TLL2, PIP4P2, CTXN2, RANGAP1, KLHDC2, TESK1, GNB3, DDX10, EBF3, DCLRE1A, RASL10B, VCP, THRSP, POP1, SCG5, JAG2, GARIN5A, CCR10, CKMT1B, ZFP3, PRR36, NALF2, RYR1, ANKRD54, WASHC2A, SRSF6, THOP1, ZP1, STOML1, PVR, SLC26A4, CEMIP, SLC25A22, DDX55, NPIPA7, TAFA5, HSPH1, THEM6, ZSWIM9, SENP8, COG1, MAGIX, ZNF287, FBXO10, GNAO1, CPEB3, FGF22, SLC25A42, SNX32, BAIAP3, OBI1, ARHGEF9, STK24, ANKRD2, SGSM2, PIK3R2, SAFB, STAC2, CDKN3, DGKH, EDC4, MICU1, PITRM1, FXR2, NEIL2, TP53AIP1, RBFA, MAP3K9, PRPH, XRCC1, CCDC184, SHANK1, ZNF835, MAP1A, RIMS4, RUNX1T1, SLC4A8, UBXN2B, ANKRD13D, RGS6, ANKRD52, FANCA, RILP, SPATA2, EXT1, FLYWCH1, TRIB3, MEIOC, NRIP2, PLCB4, NDRG3, SLC25A25, U2AF1, RNF34, FBXW9, INPP5F, CACNB3, KCNC2, BTBD1, G6PD, ASIC1, ZFAND1, PPTC7, CDH22, ESCO1, PPM1E, GPR162, KCNK15, MEX3B, ZNF106, PTCHD1, BAHD1, WAC, ZSCAN18, MISP, GINS1, SPRED1, MRM3, SLC2A6, EIF2S3, NAA20, SS18L1, C2CD4C, CPNE7, RABGAP1, ELL, SAMD14, FXYD6, MAST3, TAC1, CSMD1, RPH3AL, LPCAT4, NPIPA9, NOMO1, DSN1, GAS6, XKR9, CCDC6, HINFP, ARPP19, TBCEL, GRIN3A, ALG8, UBAP1, EIF4ENIF1, MYO5B, SLC35A2, TBC1D30, PRIM1, NLRC3, PITPNM2, FLRT3, PLEKHA5, CEP170B, TTC8, SLC2A14, AP3M1, STMN2, NUDT18, ASPDH, FKBP1A, ALG12, KCNQ2, SBNO1, CTU2, PPP1R37, IDH3A, TBC1D24, CDKN1B, VAMP2, VMA12, CACNA1B, SLC26A11, ZBTB25, DUS1L, ZNF777, CD226, SLC7A1, TSPAN7, SH3KBP1, ORC6, MGRN1, KIAA0513, MCMDC2, SKOR1, ALKBH6, MTDH, TDRD9, RTL6, TMEM250, TTC9C, RPUSD4, BICDL1, SYNGR1, CDCA5, SETX, PITPNM3, ABRAXAS2, CFAP410, RRM1, ZNF263, CRABP1, KISS1R, ASIC2, ARID3C, ZKSCAN2, PDE4A, SLC23A2, WNT10B, RTN4RL1, ASAH2B, SIK2, RPTOR, ST13, RAB15, ZNF430, KDM2B, VPS35, FAM135B, CBLN4, PNCK, SHBG, CAPRIN1, CCNA1, SNAPC3, SPRN, AMER1, TSPYL2, CNTN1, YEATS4, ECPAS, MED21, ADNP2, OGFOD1, MAP4K2, HSP90AA1, APAF1, SRPRA, CCDC144A, EIF4G2, CDH24, IFFO1, DLG3, LDHC, IL11, HECTD4, CDYL2, MAPKAP1, PKNOX1, NRSN2, NR2E3, CIC, PFKP, TOX4, SLC24A3, HRK, PEG3, NRIP1, B4GALT5, TASP1, DNAJC5, RNMT, WARS1, ZNF48, TOM1L1, SERGEF, LCTL, KNSTRN, SLC16A7, LRRC20, KIF12, SLC29A2, PI4KA, TMEM63C, LY6E, GSG1L, ACAD8, SLC66A2, BRI3BP, UBQLN2, JSRP1, NAPA, VAT1L, BSPRY, DDX54, CPLX3, MIEF2, SMARCA1, MINK1, LRRC28, KBTBD4, ATP6AP1, PNPLA7, DDA1, IER2, GSK3A, PLPPR3, ADISSP, SLC27A4, AS3MT, YWHAH, ADGRL1, MMD, GPR12, NEFL, MMS19, ARK2C, USP35, SLC38A1, B4GALT6, RAC3, GNE, HSPA14, NPM2, CMAS, MESP1, GABRB3, JPT1, TMEM132C, CSNK2A3, FHL1, PTPRT, MED6, SORCS3, DNAJB5, LYPD5, LENG9, PDYN, WDR25, TBC1D10C, DCUN1D2, MORN4, SVIP, NT5DC3, CBARP, LRRC37A2, PDZD7, DUSP8, GPR83
Column: elife-70779-fig8-data2.xlsx-Raw_enrichment_results-Unnamed_127
Caption: of the adjusted p-value of each term. See also Figure 8—source data 1 and **Figure 8—source data 2**  Enrichment results of the genes in the consensus module (colored ‘turquoise’)

Genes (394): SORCS1, DKC1, ST8SIA5, AMIGO2, NNAT, PDXDC1, ALDOC, ASTN2, MBD2, SHFL, VCP, TRIB3, CDT1, MCPH1, ADNP2, BCL7A, DIPK1B, CCT8, TAMALIN, UBE2S, LRRC55, FBXW8, ANKRD2, SMC2, SIK2, POLR1E, CFAP119, TMEM223, SHC2, SLC35D4, GOLGA2, RND1, CCND2, PEG3, MED31, C2CD5, PHYHIP, KL, COL27A1, SH3GL2, ADAMTSL2, AFF2, RRAD, ST8SIA1, RUNX1T1, ASAH2B, FGF17, MORN4, CDS2, KIF11, GALNT18, FAM86B1, SLX4, EARS2, SFXN3, KDM2B, CNNM2, PIM2, MAP1LC3A, CUX2, BEGAIN, ENO2, TCEAL1, MRM1, GID8, TUBB8, GTPBP3, NAB2, STK35, CNKSR2, KCNK9, WDR25, KCNT1, FLCN, PLD6, KLK7, CCDC32, DTX1, ZNF563, SRC, FDXACB1, EFTUD2, FGF14, CCDC92, TNPO2, BLTP3B, CASKIN1, UBL4A, SLC1A6, UNC13B, KPTN, SRPRA, GLYR1, ENDOV, C11orf68, ZNF777, GRIN2D, CMIP, PPP2R5B, XK, MEGF8, GSE1, SNAPC2, MTRFR, ACVR1B, AR, KCNMB4, TSC1, GGT7, P3H3, STRBP, WDR13, HEY1, AAGAB, HDIP1, GGNBP2, AKAP5, RBP4, PPP1CA, PITRM1, NOP56, SGSM2, PFAS, YEATS4, NAA20, PRPH, AKAP11, PPP1R9B, MIEF1, KANSL2, MAPRE2, NUP93, C2CD4C, ZNF365, CCR10, ZNF554, PTPRR, PABIR2, GIT2, RAB35, FBXL20, DCAF4, NARS2, CENPN, USP25, PBX3, CCDC34, NIPAL2, CS, DNAJA4, ZMYND19, SDCBP, ADAM12, NANP, PNMA2, TIMM22, CELF6, ZNF304, PI4K2A, RALYL, CHAMP1, U2AF1, NDUFAF5, L3MBTL1, CSTF2T, PPIP5K1, LINGO3, TDP1, PAFAH1B3, ACE, ARIH1, USP12, GRB2, PITPNM3, DUT, KLF16, ZNF746, EFL1, FAM219B, LYNX1, PLPPR3, ZXDB, CYP2E1, TRPM2, SRSF6, CSNK2A1, BAIAP2L2, RAE1, KREMEN2, DNAJC25, SAMD10, LETMD1, MESP2, KLHL26, ADNP, AMFR, ZSWIM4, CACNA1F, IFT38, EFNA2, FOXRED1, VWA8, LYSMD4, SPIRE2, KCNB1, NHS, NRIP1, TCERG1L, XKR9, NKPD1, RTL5, SULT1A2, ARHGAP20, ZNF382, RAD51, GAS6, LZTS3, LY6H, RFPL2, PDHX, DNAJB7, NETO1, ARHGAP32, OSBPL8, ATRNL1, GPHN, AACS, PALM, PPM1H, GLT1D1, RIMS4, REXO5, DLD, LIAT1, AP2A2, VCPKMT, YPEL2, CNTNAP1, SPOCK2, ZNF714, SBK1, NGB, ELK3, STRC, NOG, SPATA2L, PISD, ASNS, MOCOS, ZFP28, CCNDBP1, BMAL2, RDH13, GJD2, SC5D, VPS51, SLC7A8, ZFTA, WNT3, ULK3, SPTY2D1, WIF1, PIK3R2, LRFN1, TRAP1, KRTAP5-1, LPCAT4, EYA1, ZNF610, CHD3, INSYN2A, GCH1, WDR74, MCU, GLB1L3, ASPDH, RPA1, RNF24, BORCS8, HSP90B1, GALT, DESI1, TVP23B, RBBP9, HK1, SAMD12, ORC6, FASN, BCAS4, ZNF30, ACTR5, AHNAK2, ESRP2, TOMM5, WASF3, MYZAP, ZNF503, KCNN4, TTC9, ALG8, CIBAR1, TRO, ATP6V0C, SRXN1, CARM1, ALG12, LONP1, PANX2, TM9SF3, POLR2E, SLITRK5, PIANP, PITPNM1, TEX30, TSLIG3B, DKK3, TOMM40, FHIP1B, BTRC, THUMPD1, ESCO1, ZMYM3, REX1BD, PRUNE2, GDI1, ZNF544, SNAP29, PHF24, SEC16A, SCN4B, NUDT14, CFAP61, MNT, PRKCG, ACOT9, MED16, USP35, ZC3H12B, UNKL, RAB37, CBARP, GABRA5, TMEM143, GBA2, ABCG4, PRICKLE1, CD6, FGF13, CTXN2, MBD1, NECAP1, NALCN, LAPTM4B, SIPA1L1, SPATS2, ZSCAN2, AKR1E2, NUP50, GLCE, ZFP3, CTIF, NPAS4, ANKEF1, MGAT3, TACR2, TIGD7, SESN3, TMEM179, ZNF223, EFNB3, OCRL, KCNS1, RITA1, RHNO1, TLNRD1, ZNF618, TACC2, IGSF22, AMER1, NLRP2, SLC9A7, RRP1B, LIG3, NMT2, UBE2L5, CUL2, ZNF839, GRIN2B, MINAR1, GLE1, CHPF2, SV2B, ARHGDIA, STMN3
Column: elife-70779-fig8-data2.xlsx-Raw_enrichment_results-Unnamed_128
Caption: of the adjusted p-value of each term. See also Figure 8—source data 1 and **Figure 8—source data 2**  Enrichment results of the genes in the consensus module (colored ‘turquoise’)

Genes (392): SPTAN1, NONO, RMC1, RANGAP1, MNT, RALGPS1, TRIM69, CEP170B, TMEM106C, KIF12, RRN3, ZC4H2, CHRM1, RTN4RL1, VPS51, MLLT1, MICAL2, NAPB, NSMAF, TSPAN9, ACBD4, C2CD5, ZNF592, GATC, CALML3, ZNF668, CTXN1, PTPRR, CSNK1G2, BBS4, CACNB3, TMEM8B, RGS6, TASP1, ZNF556, VPS13A, CRK, SLX4, TTI1, WFDC2, CACNA1B, TMEM184B, PVR, B3GNT4, MICU1, NUP88, FJX1, DHX40, FBXO10, BCAT1, MAP2K5, SYT5, FAM241B, CHGB, LRRC4B, PELI3, SPATS2, CYTH2, AKAP8, PHF24, SPINDOC, TMEM74B, PGAP3, COPS2, INA, C12orf75, TBC1D10C, CRTC1, FADS6, HDIP1, SULT1A1, RAI1, MSC, NAPA, GSS, ZNF839, PDPK1, BTBD6, BCO2, TMEM185A, TPD52, DDN, ARL14EP, CIBAR1, RTN4RL2, CHRNA5, VWCE, CALM1, DLK1, SLC7A6, CSNK2A1, SEZ6, CCNY, SCRT2, ARIH1, TSGA10IP, DNAJC5, NBEA, GNG7, MAP1S, EFNB2, EPN1, PROSER3, RPRML, SBNO1, GCHFR, DCC, RRAGA, DKK1, FOXK2, DDX54, LMTK2, BLCAP, HAPSTR1, DKK3, URB1, L3MBTL1, KAZALD1, DPCD, NUP93, YEATS4, SMIM17, TRHDE, MPP1, ST8SIA3, RPUSD2, MEX3B, VPS33A, ALDH1A2, CSNK1D, ECD, ZNF134, SYCE1, PLPPR3, SLC35G1, KCNA5, USP25, PPP1R3F, CPEB1, CCDC47, MED16, GFRA1, LDAF1, SMARCD3, ZNF875, CIAPIN1, RAB9B, SIK2, PRAG1, TESC, CLCN7, PRPSAP1, TAMALIN, AVPI1, EIF2S1, FAM163B, DYM, TMED8, PTPRE, RAB3A, MEIS2, INSYN2A, TRIM32, CDH13, IGLON5, FOXRED1, ADNP, LAMB1, EXOC6, TSPAN7, POLR3F, RAB22A, DZIP1, NARS2, ATP6V1G1, LY6E, MADCAM1, PKMYT1, ZNF512B, H4C16, KLHL42, REXO5, PJA1, GRIN2D, ACACA, KL, PTGR3, ST8SIA2, XPNPEP1, ZSCAN29, FAM171A1, SPRYD4, TCEA2, CTIF, ZNF493, KCNS2, FHOD3, CACNG8, CDKL1, PPP2R2D, CTSD, MAFG, PLBD2, SPTB, TRAP1, TMEM132C, R3HDM4, TIMM50, KCNG1, STARD5, INSM1, TEX30, MCF2, UNC45A, RHOF, XYLT2, GJD2, APC2, CDK17, CNTN5, DIPK1B, TOX2, FBXO31, MARK4, SLIT1, NCAM2, CKMT1A, GALK2, PTCHD1, GABRG3, ZMYND11, SMIM10L2B, LYPD5, FGF14, KRABD3, DENND1A, EGR2, CDK16, FDXACB1, CLPTM1, MORN4, HAPLN4, CAPN1, DCAF4, PTMS, MAL2, TRAF3, PRDM10, MMP24OS, TMEM191C, CLSTN3, MBD2, TCF25, RANGRF, KIAA0753, PUS7L, CCKBR, VAT1, SACK1G, NIPSNAP3B, ARNT2, USP12, SLC27A4, BRAP, EIF2S3, PTPRT, FAM219B, B3GAT1, SORL1, AMER1, GAL, YIPF2, KCNMB4, UNC13B, TMEM132D, NCAN, SYT1, TOM1, PPP1R3E, USP35, CA13, RASL11A, TTC39C, PANX2, GLCE, ARHGAP36, ERICH5, C17orf100, PTGIS, RPP25, DPYSL2, SLC4A8, CAMSAP1, DHRS11, DPY19L2, EXOSC3, ACTR6, AR, DGKE, RDH13, BRCC3, CHAMP1, ITFG1, RRP1B, DNAJB5, TM6SF2, USP2, ZFYVE1, IGSF22, EFNA2, ADRA1D, SKA1, ZNF746, PRR19, TENM4, FANCA, PDXK, TRAPPC9, MBOAT7, CHD3, PIWIL2, RASD2, PLEKHA1, YWHAB, RTBDN, TIRAP, R3HDM2, PCSK1N, ZNF772, MAP3K9, EIF3C, NPTX1, NR4A1, GEMIN4, LARGE1, DGKH, ATP2A2, FDX2, TIGAR, RASGRP1, CES3, AKR1E2, DMTN, LZTS3, KCNMA1, ALOXE3, PWWP3A, NELL1, CNTNAP1, MOCOS, NRSN2, MEI1, HOMER3, CNFN, RUSC2, SLC2A6, CITED1, RASL10B, MPZL3, RNPS1, ADCY9, PIP4P1, MIEF1, SHC2, LCN15, CERK, GNB3, FAM86B2, PDP1, SLX9, TMC2, DDRGK1, SFRP5, CERS3, RAI2, CBFA2T3, SLC25A17, FLCN, OTUD5, RAP1GAP2, GNG10, GLT8D2, RTN3, UBFD1, KCNH3, LRRC49, SHANK3, WDHD1, FAM90A1, ENOX1, MUC6, PYCR3
Column: elife-70779-fig8-data2.xlsx-Raw_enrichment_results-Unnamed_129
Caption: of the adjusted p-value of each term. See also Figure 8—source data 1 and **Figure 8—source data 2**  Enrichment results of the genes in the consensus module (colored ‘turquoise’)

Genes (385): TRAP1, KICS2, TESK1, COL2A1, B9D1, GALR1, PTPRR, BRSK1, TIMM29, RAP1GAP2, TRMT6, TMEM229B, CHAC1, SCARB1, SGSM2, PARP2, CACNA1G, NOP56, RUSC2, KIF23, WBP11, TIGD3, B4GALT5, TLNRD1, CRTAC1, TADA2A, EFNB2, TOM1, COL13A1, CLTC, TCP10L, RAB40B, SLC35E1, RITA1, TUBB3, IMPA1, ZWINT, PIM2, TRIM72, RCCD1, CASK, LRFN3, SAMD10, LOC122526780, NT5DC3, BRCC3, TOX2, BTRC, ZNF623, NUDT11, LRRC36, IQSEC3, KCNJ1, UBE2O, THY1, KRAS, RAD23B, FGF8, RAB39B, SMIM17, KRABD3, ADAMTS10, LY6H, AVPI1, PRNP, SMNDC1, ALOX12B, FDXACB1, SUPT16H, TRIM3, PVALEF, FSIP1, NALF2, KATNB1, TMEM25, PJA1, RASL11A, DTWD1, SLC43A2, LARP4B, FBXO22, PPP1R37, TM6SF2, ZNF615, APMAP, TBC1D22A, SAMD15, TMEM250, WWP1, MBOAT7, DNAJB5, ZNF467, CEP126, STXBP1, NARS2, RIT2, VAMP1, AP3B2, TOMM34, UBASH3B, ZC4H2, KSR2, PTPN5, TSNARE1, AIFM2, ANAPC7, RIOX1, TRMT9B, RASD2, CALR, BTBD2, AHNAK2, MMP24, BOLA2, CLDN6, FAM24B, PVR, BFSP1, KCNH3, TOMM5, HECTD4, HRK, LOC102724594, MAGEE2, ANO5, KISS1R, SPTAN1, ACOT8, NIN, CHRNA7, DYRK1B, MEIS2, CCDC183, ADCY9, SPMIP5, LMTK3, CRIP2, KCTD2, ANKRD16, RAB14, TESMIN, TRAF3, ARMH4, MEX3B, YWHAZ, HEXIM2, DESI1, NUAK1, PDZD9, TTC39C, HSFX1, SUGP2, RCN1, DNAJC9, GGNBP2, CHRNA3, NR4A1, FKBP11, DMXL2, DCAF4, ADAMTS5, PDCD11, PHKB, ANKRD42, RANGAP1, MADCAM1, NBR1, APAF1, PDE4C, MAPK8IP3, CABP1, MARK2, SORD, POLR3A, ZW10, HCN2, PRMT8, APC2, STK26, TOMM40, SYT3, THOP1, NUDT18, ZNF154, ZMYM3, HSD17B12, MBD2, P3H3, ZFTA, RIMBP2, CAMSAP3, ZPR1, GALK2, ERCC2, ABR, FAM174B, SNPH, RAC3, HOMER3, ABCA3, ST8SIA3, TECPR1, GLT1D1, TBC1D8B, ZFY, ZNF93, POLRMT, PITPNM1, SPIRE2, MLLT3, SIPA1L1, EIF1AD, MFHAS1, STIM1, CA8, DNAAF9, TTC7B, SPRED1, MBD1, L3MBTL1, SREBF2, DUOX2, NDUFAF6, EPS8L1, NAPB, ZNF778, WDR7, NTRK3, TMEM145, DBH, LRRTM3, MOCS3, UGCG, RIC8A, RTL1, PDP1, CCN3, ATXN7L3B, RORA, USP11, LHX2, SEC23B, GATD3, HCN4, SETBP1, KPNB1, SLC32A1, KRT18, MCU, GNAS, GDAP1L1, TLE4, NECAB2, ASGR1, ATF7IP2, PDK3, ZG16B, DENR, ADSL, TUBB8, CCDC120, AKAP1, INSL3, PLCXD1, CILP2, ATP9A, MAPK8IP2, ZNF512B, RTN3, ASB12, NECAP1, NALF1, RBFOX2, LENG9, ZNF248, TOLLIP, STAU2, TRIB3, FARSA, LRRC10B, M6PR, ZNF540, EFL1, DCAF10, AKAP11, PRPF40B, RAI1, CAMKK1, C1QL3, GIT1, FLT3, WIZ, PDXK, SOHLH2, RAPGEFL1, POP1, RNF152, SERP2, ADAMTSL2, NDEL1, SPAG4, SMIM10L2A, STMN4, ARL2BP, PGAP6, YPEL4, OR13J1, BCAT1, DPYSL4, KCNMB4, FRAT1, FERRY3, PFAS, MARS1, VCP, PHLDB3, UBE2D1, DLG4, DCTN5, JPH3, CORO7, DDX55, CRYGN, TOM1L2, PLK5, ZER1, RTL5, TEDC1, RAD51, APLP2, USP5, BMAL1, EBF3, EIF2S3, CCDC91, RAB15, YPEL1, SLITRK4, TENM4, DPP3, RPP25, EID3, CHODL, TMEM268, ZNF835, TMEM117, SCML2, ADARB1, TIRAP, TRHDE, NRCAM, NETO2, ENTPD6, SLC22A17, ZFYVE27, TM9SF3, RPAIN, THAP10, KCNJ4, CACNG5, ZNF521, BMERB1, HS6ST3, SLC39A14, ACVR1B, CALML3, GLS2, BCL7A, CDKN2D, TMEM143, SMPD3, MYO5B, NBEA, TUBGCP4, ZNF208, LBHD2, MED16, PTGES3L, LIN7A, CYP26A1, RHEBL1, ZNF57, ACACA, ZNHIT2, RSPO4
Column: elife-70779-fig8-data2.xlsx-Raw_enrichment_results-Unnamed_130
Caption: of the adjusted p-value of each term. See also Figure 8—source data 1 and **Figure 8—source data 2**  Enrichment results of the genes in the consensus module (colored ‘turquoise’)

Genes (388): RPH3A, PFKP, CX3CL1, GATD3, AP3D1, GPN3, DBH, PYGB, CSNK1G2, MED26, SLC7A1, PNPLA8, TBKBP1, NPM3, MAGEE1, SYNDIG1, ANO1, TBCD, DNAL4, KLF16, ADCY9, ARF3, PYCR3, TP53AIP1, ABITRAM, FRAT2, JAG2, REXO1, GPC3, ZNF521, ZFAND1, LRRC20, AP1G2, SHANK3, GNB3, MED31, RFC5, SPPL3, SYTL2, ZNF814, CORO7, CLVS1, ZNF682, SCAI, CA10, TLE6, POLR2E, CCDC92, ZNF14, CCDC62, SPATA2L, ACTR5, GEMIN7, YBX2, ZNF426, CCT8, SNAPC2, TRHDE, RAP2A, FAABTP, TUBA1B, SPRED1, VPS26B, NOPCHAP1, TMLHE, TMEM74B, FSCN2, SCAMP5, GRIK4, KCNN1, TNFRSF11A, TEDC1, CRTAM, DUOX2, STK32C, GPR68, ZFP64, XPOT, EDN3, LTK, TCEA2, ADAMTS5, SPRYD3, FRMD3, CCNF, GDAP1L1, ZFTA, ATXN7L3B, CARM1, ZNF628, RDH13, PPP1R16B, PFKM, P2RX5, AIFM2, GPHN, CMAS, TFAM, EIF2AK4, ARG2, ATOH7, TCP11L1, ZFP90, RAD23A, AFF2, RAB27B, CRK, ZNF410, GLCE, MYH10, HCN2, ABHD12B, CST6, TCF20, RCOR2, RAB2B, CSNK2A2, DUSP14, ABCC1, DLC1, EEF2K, SETBP1, SEC16A, BTBD1, FBXW8, CA9, GRIA4, AMN, RABL6, TVP23A, ACOT4, ANKRD16, GID4, NELL2, NDUFAF6, PRRG3, OTUD5, CDKL5, MC1R, TESK1, GNRH2, TADA2A, RBFOX2, OSGIN2, KRAS, VCP, CCNA1, SYP, ALKBH6, DAGLA, STOML1, NOP56, BLOC1S3, ERVK3-1, SLC38A8, WFDC2, SUSD1, WIPF2, SLC27A2, SFRP5, PCBP3, DLG2, IL11, BRI3BP, SYNJ1, ZNF706, DCAF4, ACY3, PRKAG2, PTGES3, SLC9A6, TM7SF3, YJEFN3, ZMYND11, ASMTL, ZMYM3, MMP17, TMEM266, CALHM1, RRM1, HSP90AA1, ARFIP2, FXYD2, FLYWCH1, FASN, KAT14, MTMR9, KLHL9, RNF112, PSMC4, ASTN2, ATRN, ZNF41, KIAA0753, BTBD10, ZNF25, ABCB9, UBE2D1, DUSP5, MAZ, SIRT3, ANKS1B, PABPC1L2B, FMNL1, LYSMD2, XRCC1, PHF20, NPTN, OSBPL8, ZDHHC5, SLIT1, LILRB5, ZDHHC13, DEF8, SH2D3C, SSBP4, MAP1A, AR, LRRC28, FGF8, BCAS4, CPEB1, HSP90B1, TSC22D3, ZC3H7B, HAPLN4, FAIM2, SLC6A4, TSPAN18, CDIP1, NEDD4L, ZNF707, IFFO1, RANGRF, RAB40C, WDR5, NIPA2, RTN2, ZSCAN18, CNNM1, FSIP1, ENO2, NR2E3, RUNDC1, XK, PHYHIP, ZNF91, CALR, CAPN1, GABARAPL1, ZNF835, TMEM132D, JPH4, ADGRB1, HOMER2, EIF5, TBC1D13, ARMC6, KCNG1, BRSK2, PIP4K2C, CACNG4, CACNG2, MBD2, UNC13B, SMARCA4, ZFY, RILP, FRMPD1, ZNF467, PEG3, PARP11, UBE2W, SLC25A45, DTWD1, KRT86, SYNGR4, ALOXE3, SLC12A6, SLC9A7, CCIN, SENP8, NAA20, TAFA5, SERINC3, CBARP, SLC23A2, NIPAL2, FAM156A, CYGB, RIOX1, SHF, SLC2A11, ZNF575, NONO, DCLK1, ARK2C, DLG3, SERP2, SKA1, PPM1E, ERICH6B, MNT, ALDH1B1, FBXO21, CSNK2A1, JKAMP, MBTPS1, TLK2, ZDHHC24, DNAJC9, CFAP410, NDUFA9, UNC119B, TMX4, SIRPA, SPINT2, GCHFR, EIF5AL1, EPS15L1, M6PR, USP25, ZNF528, TMTC1, CLPTM1, KCNK15, PRKCB, RBP4, HSPA12A, TLN2, ZSWIM3, MESP1, ATP2A3, ATP6V0E2, ITFG1, LANCL3, POLR3B, NPIPB12, TMED3, TBC1D31, SULT2B1, KCNG2, PPFIA2, SLC25A17, MRPS16, SHANK1, MRM1, HACD1, CCDC34, ZER1, TAMALIN, ANKRD42, PRC1, ZNF843, ERC1, TRIM35, CDT1, SPINDOC, LIG4, TCERG1L, MPP3, C10orf88, MEI1, PRPF40B, BICDL2, RBM12, MEX3B, NPTX2, CDH2, NRIP1, R3HDM4, LONP2, FLT3, PTDSS1, ARCN1, RASD2, ZFYVE27, C11orf71, AHSA1, FAHD1, PIP4P1, FGF22, CCAR2, ATP6V0D1, ARMC7, DNAJA3, FBH1, LHX6
Column: elife-70779-fig8-data2.xlsx-Raw_enrichment_results-Unnamed_131
Caption: of the adjusted p-value of each term. See also Figure 8—source data 1 and **Figure 8—source data 2**  Enrichment results of the genes in the consensus module (colored ‘turquoise’)

Genes (396): ATP9A, ATXN7L3B, NEURL1, PPP2R2D, NDEL1, SENP8, TMEM38A, CELF2, ABCB9, PBX4, IER2, MBTPS1, DLGAP4, DLG4, IGFBPL1, PRIM1, CCDC106, SCYL1, DRG2, KCNS2, RTN4RL1, ST8SIA5, SLC35E1, SOCS7, SLC38A1, PPP3CB, RBFOX2, PHF20, PALM, JHY, NCAM2, PIK3R2, CILP2, MYPOP, ZNF626, GGH, CTSA, PLPPR3, IRGQ, RCVRN, JPT1, TRMT6, CADM1, ZNF623, HES7, MGRN1, WDR24, LRRC61, RPS6KA6, GOLGA7B, RMI2, SFRP5, TPX2, CDH7, NR4A1, PPP1R12C, MATK, RBM18, CAMKK2, ARHGDIA, PRDM10, NBR1, INSYN1, PIWIL2, EFL1, TMEM245, COL6A1, PPFIA3, KIF23, TM7SF3, ARHGEF7, NOP56, GABRQ, ZC3H7B, RIOX1, PPIP5K1, TP53I11, ACTN1, MAP3K10, GOT1, ACOT4, CITED1, CORO7, RAP1GAP2, POLR3F, ATP6V0E2, KLK10, RACGAP1, XRCC1, GAL, ASB8, TBC1D13, TFAM, CPNE6, WNT5B, ACE, PIANP, TBCEL, RASGRP1, USP27X, DNAJC28, NONO, ELAVL1, FGF22, TSPYL5, NLGN4X, XK, PITPNM2, CELF6, RILP, TEF, SPOCK2, CFAP61, MRPL10, UNC13B, PRPH, OTUB1, HNRNPL, APBB1, HPRT1, RDH13, DDX3Y, SLC25A15, PTPRA, CSNK1G2, MAP3K14, PABPC1L2A, UBE2S, GABARAPL1, CBLN4, ENTPD6, AP3B2, SIAH3, GNE, POLR3E, AMN, UBE2G1, TOP1, DNAJA3, CAMKK1, DDX6, FBH1, ELK1, UBQLN1, SNX16, HSPA5, CALB1, N4BP1, TESC, KCNIP2, TRIM37, ACOT8, PHKB, DMXL2, GPR176, FAM216A, NKPD1, PITRM1, TBC1D24, SNRPN, GNS, KREMEN2, ZNF28, USP5, PANK2, USP11, DLGAP1, PARD6A, MINAR1, ARC, ZNF33A, CCDC88C, BRD3OS, ZNF410, POLR2E, FBXW5, SFTPA2, VPS18, BIN3, BTBD1, EIF2S3B, TIGD3, TUBB3, XRCC2, ULK1, ZNF304, TSPAN7, GALNT8, PDHA1, TMEM266, NOMO3, ZNF382, MYO15A, TRMT61A, RUSC2, ZKSCAN2, MRPS16, WSB2, GBA2, MARK2, NEIL2, RPAP1, PTDSS1, ADISSP, LYSMD4, SUMO3, CSTF3, COPB1, TRIM32, ARHGAP32, DUSP14, LOC102724594, PSTK, FANCA, CCNA1, PJA1, CSNK1D, TOM1L1, RBP5, CCND2, B4GALT6, ZNF749, EIF2S1, DIP2C, SLC25A16, USB1, RTL5, ELFN2, ZNF263, ZSCAN2, C12orf75, C8orf48, CCDC87, TLL2, MEIOB, ACSL4, ZSCAN18, EXOSC1, DTX1, B4GALNT1, ZNF544, DIPK1B, PTK2B, YIPF2, CALCA, FAM161B, TRHDE, POLRMT, SPHK2, MYG1, PPP1R37, SYTL2, KRT222, UPB1, ACACA, EPB41L1, EFNA2, L1CAM, INIP, SACK1H, SLC7A1, MAZ, NF1, MAPK6, AP3D1, MYO16, CBARP, SMG8, KRABD5, GDPGP1, FEN1, QTGAL, AACS, NUDT14, KCND1, IPO5, NPM3, LINGO3, ALKBH1, PEAK1, NEURL4, MPP2, BTBD2, CDKN2A, HERC1, LRRN3, TIAM1, TMOD2, TAF4B, MTRFR, MCTS2, ARSG, TNFRSF11A, PLCB4, EXOC3L2, EXOSC3, IRS2, ISLR2, ST8SIA1, SLC6A15, NPTXR, DISP2, ELL, AFG2B, CBFA2T3, AZIN1, TMEM65, DOLK, PACSIN2, ZNF132, PIN1, CAPRIN2, DCAF11, TSPYL2, ADNP2, DDN, NELL1, KRTAP5-8, PDZD8, TOMM34, RIC8B, COL5A1, FAIM2, GRIN2D, ZNF93, ARK2N, CDIP1, CDH3, ADAD2, GINS3, LBHD2, UBL3, ZFP91, PSMD13, ST6GALNAC6, AVP, BMAL2, LRRC20, PRRT2, CACNG3, CDR2, RIMBP2, SNPH, VPS33B, CTXN2, PANX2, PLCXD1, TIMM10B, SF3B2, KCNC2, FOXRED2, TLE5, PHYHIPL, C17orf100, PPP1R16B, DUSP8, SREBF2, ERICH6B, STAM, LDOC1, NOS1, MXRA7, TOX4, SPINDOC, RIMS4, TMEM130, PWWP2B, BORCS8, RAB3D, FRAT1, SLC38A6, FXYD6, LIN7A, TXNRD1, BLTP3B, TMEM70, CFAP410, USP22, WDR7, LSM14B, RAD23A, ZNF219, GLB1L3, TRIM9, KCNK15, ME3, DCC, RBM20, RWDD2B, ZNF675, NIPA2, AJM1, MSANTD4, KRT81, METTL15, LPCAT4
Column: elife-70779-fig8-data2.xlsx-Raw_enrichment_results-Unnamed_132
Caption: of the adjusted p-value of each term. See also Figure 8—source data 1 and **Figure 8—source data 2**  Enrichment results of the genes in the consensus module (colored ‘turquoise’)

Paper: PMC9005191 (part 15 of 167)
